Gene lists read by software from the paper's tables and supplementary files (Rummagene). Names were converted to human gene symbols, whatever the organism studied; row order is not kept.

Genes (760): SNX6 NRCAM ZNF213 RTEL1 PIGO EPS15L1 SNX10 AKR1B1 ZNF200 PYCR3 MATCAP1 REXO4 TCAF1 TMEM132B ZNF383 CDCA3 IRS1 RALA ABCG2 PRDM12 RANBP2 PPP1R3C MVP ZBTB41 MZT1 ODF2L ATF7 SPG11 PLGRKT IMPA2 TIMM50 SHC1 ANKRD36 FAM199X TMEM268 RAPGEF2 SPTY2D1 ADIRF NKIRAS1 WNT5A FADD SLC26A6 KHDC4 NT5C2 ZNF765 RAPGEF4 TONSL DLST SEC14L1 RSBN1 ATP2B4 SOD2 THAP8 CDC20 EEPD1 SKIC3 ATG3 CDK5 PKD1L1 SCLT1 C8orf82 PLEKHB2 CHEK2 CDNF BBS5 SLC7A1 HACE1 RAD51 NALCN TNIK UBE2S LTBP3 GCFC2 CYB561A3 CDK2 PTPN18 SLC2A6 MED26 DHRS11 TTC12 FDFT1 TXK APC2 ABHD6 RAB6B MED7 ZNF514 POLR2I MECOM TBC1D9B GXYLT1 CHD8 KLF7 VDAC1 ARHGDIA DNAH5 CENPE NSUN4 DPH6 CHKB C6orf52 KDM4A CNOT1 TMCO4 MLXIPL TGFBR3L FEM1C ARSG POGZ ZNF487 AP3B2 XRCC5 CBLL1 FGF22 FANCA ATXN7L3 ZNF774 DIAPH2 CPS1 ICA1 RIPK1 NTMT1 FIBCD1 FAR1 GNAL C1QTNF3 LOC105371216 RAE1 BRCA1 CBFB JAK1 TMEM243 AHCY GPKOW DENND5B LSM4 ZDHHC2 SLC25A37 CYCS KMT5C NBPF1 FZD1 DSC2 DDX39A OSBP OSTM1 CYP1B1 FANCB NDFIP2 OXCT1 MRPL17 WDHD1 PURB H4C14 TPM4 SP6 BICD2 CSTB NSMAF E2F6 UNKL CNTNAP2 APBB1 QTGAL TPMT YIPF5 HDAC6 C17orf75 TMEM109 SYCE2 RPL35 VPS41 TULP3 TSLIG3A CHIC2 TMEM160 RIOK2 SEC22C PHLDB2 CHRM4 NUDT16 ARHGAP44 LRIG2 EVI5 ZNF503 LMTK2 PPP4R1 AATF SMARCA4 HS3ST5 PTPRU NME1 RSAD1 NR1H3 IHH NT5M PNRC1 N4BP3 DDX17 WASF1 FBF1 TTC23L SERINC2 CNKSR3 MUC12 PTPRN2 GPLD1 ATAT1 FAM151B EPN2 NUDT6 PTRHD1 ZSCAN31 ARHGAP12 DUX4 FZD3 BARD1 TP63 CANX RTN3 MBTD1 ZHX1 PRXL2B SYS1 P3H1 PLPP3 MBP TMEM50B OIP5 TMEM17 ZNF148 PUS7 FASN MSH5 SLC16A7 ANKRD33B SHARPIN OCEL1 SHROOM3 ETV5 THOC3 KLC2 RNASEK ALDH3A2 MSH2 CYP51A1 CDC42EP4 CIMIP2A COPG2 TEKT2 DAG1 NARS2 BIN1 CRK AHNAK2 RNF139 PLPP1 ZNF436 FGGY LIMCH1 PTPN1 SETD1A CCNE1 MCM3AP LFNG AP4B1 PATL1 MBD4 PWWP2A H2AZ2 WDR45 DAB2IP POLD2 DDX46 PRKCA EEF2KMT ATAD2 HLX PODNL1 BET1 DPAGT1 GRAMD2A SH3PXD2B TTC34 KCNV2 THOC5 PPFIA1 CD101 ADRA2B CACNA2D2 PIGA LMNB1 MYPOP GMDS CDCA7L RNF185 KLF14 NDRG3 OTUD6B ZNF25 PDIA3 DLGAP1 ASIC1 TAF11L5 MAGI2 SEPTIN9 SAMD4B ZFP62 KAT6A ZBTB17 DNAJC22 CSMD1 RPL32 ATP11B EDRF1 GNG2 PGBD2 PPP1CB ARF6 GCA DIDO1 PRELID3A RTF2 CLDN3 AKAP8 APEX2 USP17L20 CARD6 SRPK2 ZNF875 RPL13 PAPSS1 SLC1A4 GLI3 PRXL2A ABCA1 TUT7 ATP5MJ KIF27 ALKBH5 TTLL6 C1orf174 CLASP1 SPTBN1 MAPK8IP1 DNMT3A PPP1R21 ASPRV1 MT-CO2 CYBA TAGAP GRID2 PGLS SRRT MEA1 RSRC1 PNKD SAFB2 P4HB CUX1 EPC2 CDK6 ARGLU1 LUC7L2 SIAH2 ZNF320 SCUBE3 TM2D3 PMS2 SEPTIN8 HSPB1 WNT8B PTPRM TRIM24 TLX3 LRRC58 TRABD CENPX CORO2A CDC6 MYH10 DNAJC30 RAB8A PRRT4 TRAF2 TGFA PXDC1 TMEM63A EIF5A2 AZIN2 CYP27C1 TBCA SRSF1 CTNNBIP1 ANK1 KCNJ11 MAPK1 DDX21 STAG1 PIAS3 MCM7 PIGN ZBTB34 CACNB2 FGF18 METTL13 HAUS8 B9D1 CAB39 ATP6V1G1 LYPD6 ITGB5 APOL6 TBC1D5 UGDH EZH1 NDUFA6 TKT RAB12 NDUFB11 RNF213 CKAP2L ALYREF DAB2 NPHP4 TMEM170A P3H2 CDK5RAP3 EXOC4 SFTPD LRRC8D MN1 ZNF488 PAPOLA LIX1L CYBRD1 TRMT61B PSD4 RANBP3 NAMPT LOC112268317 UIMC1 MRAS LPL PRKAR1B ZNF333 BAZ1B ITPR3 ABHD3 LRP2BP PSRC1 SIRAL2 MISP3 TENM2 ANKHD1 WEE2 ABHD11 NR4A2 ZC3HAV1 PKN3 DIS3L TRIQK USP22 GDAP2 LSS CDKN2B GRIN1 MANSC4 SNAPC4 CCDC120 EEF1A1 ALS2CL CCT3 DALRD3 DDX23 YWHAQ UFC1 MRPL34 ENOSF1 CASC3 CELF1 ATP1B1 IL6R IKBIP GFUS WDPCP WWOX HPS3 PCSK2 CNIH1 NPC1 PRDM16 KCNAB2 EIF1 TMX3 DHFR ABL1 FAM234B RALGPS1 DGCR6L TAF13 SAMTOR PELO MTARC1 MRI1 CEP120 SLC25A1 KCTD7 DMXL1 SLC10A7 FAF1 PANK4 TEC GIN1 SCML2 DLGAP2 SEH1L ERRFI1 MAPRE2 STRN3 PRR36 MRPL53 FAM47E SAMD1 TCF7L1 SLC30A3 THEM4 GPX1 HK2 IDI1 EEF2K COPRS GCDH ROR1 CACNA1C SEL1L2 NDUFA11 SLC25A39 IQCB1 ZNF391 ZNF428 GATAD2A RAVER1 PARP12 ASH1L DHCR24 SEMA3C VGLL4 GATA6 MYT1L IFT25 HIP1 SERTAD2 RALBP1 RALB KYAT1 EPM2AIP1 FIRRM ATXN7L3B PSMC3IP CNNM2 PTPN2 AP1S3 BCL7B EXD3 RXRB EIPR1 CALR3 KLHL21 RNF34 DUSP23 PPIE MYO19 FLAD1 ARL2 E2F7 GMPR SEC23A TMEM41B ITPRIP CSGALNACT2 PSMG1 NDRG4 LMTK3 USP36 ADAMTSL5 CBX1 CHCHD3 SHROOM1 GPS2 ZNF337 TMEM134 USP1 ZNF2 YJU2B MGST3 SUMO2 LGALSL NARF CNOT8 IL4R GPAT3 RUNX1 POLA1 FAM90A8 TXNL4A VPS35 HERC3 HDGFL2 CBY3 HGH1 ACAP3 MMUT NUP214 PRKAB2 SLTM DRAM2 TMEM242 UFSP1 ITPK1 DOCK4 SBF2 ETFB POLE DCLK2 LRRFIP1 SYNPO2 SEC24C EXD1 DPP8 MEAF6 NEBL FXR2 YARS2 PCOLCE C2CD3 BLTP3A ZNF567 PEX5 ZBED5 ADAR WDR70 FOXK1 KPNB1 MED19 ARHGEF18 IL31RA TXNDC12 ZFAND2B ELL PSMD3 POC1A OTUD4 STARD10 ZNF519 RAB40C SIAH1 REXO1 MTMR10 ATG12 CLCN3 CHURC1 NPR1 PPP1R13B H2BC13 RNF44 DPH7 HEATR3 CCDC200 CTDP1 PGAP3 USF1 PXDN ASF1B MT-ND5 SP2 SLC25A33 ZNF653 MXD4 CAMTA1 BRD9 FLNC DISP2 ARFIP2 CSE1L SLC45A3 C3orf80 SUMO3 RPS25 CLN6 MSTO1 SERP1 RARS2 MCFD2 NUAK2 PDCD6IP SLC35E2B PPP1R37 HES4 USP42 GPRC5C SET SND1 ALK TRIB1 SLC39A10 PNMA8C TM4SF1 NBPF8 CDS1 BHLHE40 MRPL3 SMPD4 CDH8 CD24 NR4A1 GPATCH1 ZNF232 EP300 TMEM117 SENP1 ACSL1 MAP3K5 DOLK DCAF8 SLC4A7 DERL3 TFB2M LINS1 MYC SLBP TREH HSDL2 ELFN1 COPE DOLPP1 PYCR1 LAP3 DUSP12 TCTN3 CCDC85A ANXA5 PCCB RFX3 TARS3 CRYZ CD151 FAM50B ZNF565 ARHGAP26 SCD5 SERTAD1 APRT GSDME ZNF280D SDK1 PGAP2 HFM1 HDHD2 ADCY3
Column: 41586_2025_9585_MOESM10_ESM.xlsx-FL-KCTD10_DMSO-gene

Genes (281): ERCC3 TAF5 TAL1 AP3B1 IL2 CTCFL FGF2 AIRE NFIX HAMP CDK7 TAF6 FOXP3 SPHK2 TAF1L FOXE3 SUPT5H ELP2 KAT2B HELT ELL GATA2 EDN1 E2F2 PAX1 SUPT4H1 ADRM1 NCOA2 CREB1 MED15 WNT3A BCL9L GATA3 ELOA2 RTF1 LDB1 NFAT5 DTX1 NFKBIZ NR1H2 MED6 NFX1 MED18 HLTF POLR2B NOC2L ERCC6 NCBP2 IWS1 DR1 IRF1 TAF12 CTR9 EPAS1 NFIL3 JAK2 ZIC3 ZBTB1 EAF2 RBMX PMF1 FOSB IRF9 TAF4B PLAC8 PAX5 PTF1A FOS ATOH1 TAF7L XRN2 BARX2 NCBP1 KAT7 ATRX TAF3 MED7 NFYA ETV1 GLYR1 LEF1 SSU72 NCBP3 LHX1 ELL3 TFCP2 TBPL2 CDC73 GRHL3 POLR2G ELOC MYOD1 KLF13 ESR1 TAF5L RARA SUPT6H TBP BRD7 ABT1 SPI1 SGF29 PARP1 SMARCB1 HIF3A WWP2 ELOF1 SOX5 PCF11 CD28 PDX1 GTF2I MED14 HNRNPD PAX6 MED8 SCAF8 CCNH TCEA2 KLF4 CSTA CCNT2 ICE1 RXRA TAF1A C5AR1 SPDEF MED30 ETS1 BMP2 GLIS3 GCM1 TFDP1 NR1H3 TAF11 MED28 GMEB2 DPY30 MED19 TRIM24 MED11 XBP1 RREB1 TBX5 CYTL1 PHF2 TAF2 MED9 NFIC BCL6 NFKB1 ZC3H8 PIR CDK12 BCL9 PCID2 RB1 TCEA1 HDAC3 PCNA INHBA ASH2L MED26 GSX1 FOXA3 TBPL1 MSX1 CTDP1 WDR5 MED20 GTF2B VPS72 TAF13 PBRM1 MED16 MED31 ISL1 PRRX1 PAF1 MEN1 ELP4 SETD2 POLR2A MED27 TCEA3 NR4A1 POLR2I KDM1B MED4 MED24 MED10 EPOP ATF2 NOCT TAF4 WBP2 KAT8 PADI2 TAF1C EAF1 RPAP1 LEO1 BMP4 MED25 EP300 SKIC8 ENY2 POLR2J TEAD2 TAF10 TTF2 ASH1L NCOA1 DEAF1 STAT3 TAF8 TAF6L ERCC2 ELOB PRDM4 HNF4A CEBPB E2F3 ATF4 TAF7 CELA1 HJV CSN2 RBBP5 NR4A2 SMAD4 MYOCD MED22 ABRA TAF9 PAAF1 MNT MED21 GATA1 CDK9 PPARG SRF FLNA MED1 MED29 DDX21 ANXA2 TP53 POLR2D SOX9 ARRB2 MAF GDF2 TAF9B MED23 NDP RBM14 SMAD1 POLR2C ETV7 CEBPD GCM2 CCNK SOX10 PROX1 MBD1 TCFL5 CCNT1 VDR MED17 RXRB SART3 ICE2 NR1H4 ADRB2 SETX DEK TAF1 MAZ ELOA ELL2
Column: 41586_2025_9585_MOESM16_ESM.xlsx-EDFig9b-protein_name

Paper: PMC12675284
